Source: Rummagene, which extracts columns of genes from supplementary tables. Genes are given as human symbols even where the study used another organism, and not in the table's order.

Genes (18): EP300, CHD2, ARID1A, ARID2, KMT2C, SETD2, KMT2E, ARID5B, SETDB1, H1-4, H1-2, KDM6A, TET2, KDM3B, ARID4A, KMT2A, CHD4, EHMT2
Column: v1.xml-Table_1-Gene

Paper: PMC5124543
